Gene lists read by software from the paper's tables and supplementary files (Rummagene). Names were converted to human gene symbols, whatever the organism studied; row order is not kept.

Genes (20): BAG6, CLIC1, MSH5, F3, ARHGEF15, GPANK1, F10, F12, PRB3, WHR1, F2, F11, ATP5PF, C6orf47, RLN2, F8, ELSPBP1, F5, F7, F9
Column: pone.0318764.s002.xlsx-Samples-File

Paper: PMC11981213
